Paper: PMC13746611
Gene lists read by software from the paper's tables and supplementary files (Rummagene). Names were converted to human gene symbols, whatever the organism studied; row order is not kept.

Column: 13578_2026_1631_MOESM2_ESM.docx-3-Table_S4_Gene-based_GWAS_analysis_identified_28_mapped_genes_across_18_distinct_loci_associated_with_CMUH_GGT_in_46_704_Han_Taiwanese_individuals_1; 13578_2026_1631_MOESM2_ESM.docx-3-Table_S4_Gene-based_GWAS_analysis_identified_28_mapped_genes_across_18_distinct_loci_associated_with_CMUH_GGT_in_46_704_Han_Taiwanese_individuals_5
Genes (28): ABCB11 ALDH2 ARHGEF19 BRAP C12orf43 CCDC63 CPLANE2 CUX2 EXOC3L4 GGT1 HECTD4 HNF1A HSD17B13 LRRC75B MLXIPL MYL2 NAA25 PTPN11 RHPN2 RPH3A RPL6 SNRPD3 SPPL3 SZRD1 TBL2 TRAFD1 UGT2B7 ZNF827
